Paper: PMC3703512
Source: Rummagene, which extracts columns of genes from supplementary tables. Genes are given as human symbols even where the study used another organism, and not in the table's order.

Column: v1.xml-Table_1-Gene
Genes (9): CXCL10, CCL11, CXCL2, CCL7, CCL3, CXCL12, CCL27, CXCL1, CCL2

Column: v1.xml-Table_2-gene_product; v1.xml-Table_3-gene_product
Genes (12): CXCL1, CCL7, CCL5, CCL3, CXCL12, CXCL10, CXCL2, CX3CL1, CCL27, AIMP1, CCL11, CCL2
